Paper: PMC10300715
Gene lists read by software from the paper's tables and supplementary files (Rummagene). Names were converted to human gene symbols, whatever the organism studied; row order is not kept.

Column: pharmaceuticals-16-00893.pdf-1-Unnamed_0
Genes (17): PSMD1, RPS13, RPS15, RPS16, RPS17, RPS18, RPS19, RPS20, RPS21, RPS23, RPS24, RPS25, RPS26, RPS27, RPS28, RPS29, RPS5
